Paper: PMC8665054
Gene lists read by software from the paper's tables and supplementary files (Rummagene). Names were converted to human gene symbols, whatever the organism studied; row order is not kept.

Column: NIHMS1746371-supplement-Dataset_1.xlsx-Supplemental_Table_1-Unnamed_2; NIHMS1746371-supplement-Dataset_6.xlsx-Supplemental_Table_6-Unnamed_2
Caption: predictions. The full interface annotations from our ECLAIR and docking predictions are available in **Supplemental Table 1**  List of ECLAIR predicted interface residues
Genes (332): AAR2, AASS, AATF, ABCC1, ACAD9, ACADM, ACSL3, ADAM9, ADAMTS1, AGPS, AKAP8, AKAP8L, AKAP9, ALG11, ALG5, ALG8, ANO6, AP2A2, AP2M1, AP3B1, ARF6, ARL6IP6, ATE1, ATP13A3, ATP1B1, ATP5MG, ATP6AP1, ATP6V1A, BAG5, BCKDK, BCS1L, BRD2, BRD4, BZW2, C1orf50, CCDC86, CDK5RAP2, CENPF, CEP112, CEP135, CEP250, CEP350, CEP43, CEP68, CHMP2A, CHPF, CHPF2, CISD3, CIT, CLCC1, CLIP4, CNTRL, COL6A1, COLGALT1, COMT, COQ8B, CRTC3, CSDE1, CSNK2A2, CSNK2B, CUL2, CWC27, CYB5B, CYB5R3, DCAF7, DCAKD, DCTPP1, DDX10, DDX21, DNAJC11, DNAJC19, DNMT1, DPH5, DPY19L1, ECSIT, EDEM3, EIF4E2, EIF4H, ELOB, ELOC, EMC1, ERC1, ERGIC1, ERLEC1, ERMP1, ERO1B, ERP44, ETFA, EXOSC2, EXOSC3, EXOSC5, EXOSC8, F2RL1, FAM162A, FAM8A1, FAR2, FASTKD5, FBLN5, FBN1, FBN2, FBXL12, FKBP10, FKBP15, FKBP7, FOXRED2, FYCO1, G3BP1, G3BP2, GCC1, GCC2, GDF15, GFER, GGCX, GGH, GHITM, GIGYF2, GLA, GNB1, GNG5, GOLGA2, GOLGA3, GOLGA7, GOLGB1, GORASP1, GPAA1, GPX1, GRIPAP1, GRPEL1, GTF2F2, HDAC2, HEATR3, HECTD1, HMOX1, HOOK1, HS2ST1, HS6ST2, HSBP1, HYOU1, IDE, IL17RA, IMPDH2, INHBE, INTS4, ITGB1, JAKMIP1, LARP1, LARP4B, LARP7, LMAN2, LOX, MAP7D1, MARK1, MARK2, MARK3, MAT2B, MDN1, MEPCE, MFGE8, MIB1, MIPOL1, MOGS, MOV10, MPHOSPH10, MRPS2, MRPS25, MRPS27, MRPS5, MTARC1, MTCH1, MYCBP2, NARS2, NAT14, NDFIP2, NDUFAF1, NDUFAF2, NDUFB9, NEK9, NEU1, NGDN, NGLY1, NHERF1, NIN, NINL, NLRX1, NOL10, NPC2, NPTX1, NSD2, NUP210, NUP214, NUP54, NUP58, NUP62, NUP88, NUP98, NUTF2, OS9, PABPC1, PABPC4, PCNT, PCSK6, PDE4DIP, PDZD11, PIGO, PIGS, PITRM1, PKP2, PLAT, PLD3, PLEKHA5, PLEKHF2, PLOD2, PMPCA, PMPCB, POFUT1, POGLUT2, POGLUT3, POLA1, POLA2, POR, PPIL3, PPT1, PRIM1, PRIM2, PRKACA, PRKAR2A, PRKAR2B, PRRC2B, PSMD8, PTBP2, PTGES2, PUSL1, PVR, QSOX2, RAB10, RAB14, RAB18, RAB1A, RAB2A, RAB5C, RAB7A, RAB8A, RAE1, RALA, RAP1GDS1, RBM28, RBM41, RBX1, RDX, REEP5, REEP6, RETREG3, RHOA, RIPK1, RNF41, RPL36, RRP9, RTN4, SAAL1, SBNO1, SCAP, SCARB1, SCCPDH, SDF2, SELENOS, SEPSECS, SIGMAR1, SIL1, SIRT5, SLC25A21, SLC27A2, SLC30A6, SLC30A7, SLC30A9, SLC44A2, SLU7, SMOC1, SNIP1, SPART, SRP19, SRP54, SRP72, STC2, STOM, STOML2, SUN2, TAPT1, TARS2, TBCA, TBK1, TBKBP1, TCF12, THTPA, TIMM10, TIMM10B, TIMM29, TIMM8B, TIMM9, TLE1, TLE3, TLE5, TM2D3, TMED5, TMEM39B, TMEM97, TOMM70, TOR1A, TOR1AIP1, TRIM59, TRMT1, TSLIG3A, TUBGCP2, TUBGCP3, TYSND1, UBAP2, UBAP2L, UBXN8, UGGT2, UPF1, USP13, USP54, VPS11, VPS39, WASHC4, WFS1, YIF1A, ZC3H18, ZC3H7A, ZDHHC5, ZNF318, ZNF503, ZYG11B

Column: NIHMS1746371-supplement-Dataset_4.xlsx-Supplemental_Table_4-Supplemental_Table_4_List_of_human_population_variants_reported_by_gnomAD
Caption: We explored evidence of interface-specific variation by mapping gnomAD62 reported human population variants (**Supplemental Table 4**)  List of human population variants reported by gnomAD
Genes (331): AAR2, AASS, AATF, ABCC1, ACAD9, ACADM, ACE2, ACSL3, ADAM9, ADAMTS1, AGPS, AKAP8, AKAP8L, AKAP9, ALG11, ALG5, ALG8, ANO6, AP2A2, AP2M1, AP3B1, ARF6, ARL6IP6, ATE1, ATP13A3, ATP1B1, ATP5MG, ATP6AP1, ATP6V1A, BAG5, BCKDK, BCS1L, BRD2, BRD4, BZW2, C1orf50, CCDC86, CDK5RAP2, CENPF, CEP112, CEP135, CEP250, CEP350, CEP43, CEP68, CHMP2A, CHPF, CHPF2, CISD3, CIT, CLCC1, CLIP4, CNTRL, COL6A1, COLGALT1, COMT, COQ8B, CRTC3, CSDE1, CSNK2A2, CSNK2B, CUL2, CWC27, CYB5B, CYB5R3, DCAF7, DCAKD, DCTPP1, DDX10, DDX21, DNAJC11, DNAJC19, DNMT1, DPH5, DPY19L1, ECSIT, EDEM3, EIF4E2, EIF4H, ELOB, ELOC, EMC1, ERC1, ERGIC1, ERLEC1, ERMP1, ERO1B, ERP44, ETFA, EXOSC2, EXOSC3, EXOSC5, EXOSC8, F2RL1, FAM162A, FAM8A1, FAR2, FASTKD5, FBLN5, FBN1, FBN2, FBXL12, FKBP10, FKBP15, FKBP7, FOXRED2, FYCO1, G3BP1, G3BP2, GCC1, GCC2, GDF15, GFER, GGCX, GGH, GHITM, GIGYF2, GLA, GNB1, GNG5, GOLGA2, GOLGA3, GOLGA7, GOLGB1, GORASP1, GPAA1, GPX1, GRIPAP1, GRPEL1, GTF2F2, HDAC2, HEATR3, HECTD1, HMOX1, HOOK1, HS2ST1, HS6ST2, HSBP1, HYOU1, IDE, IL17RA, IMPDH2, INHBE, INTS4, ITGB1, JAKMIP1, LARP1, LARP4B, LARP7, LMAN2, LOX, MAP7D1, MARK1, MARK2, MARK3, MAT2B, MDN1, MEPCE, MFGE8, MIB1, MIPOL1, MOGS, MOV10, MPHOSPH10, MRPS2, MRPS25, MRPS27, MRPS5, MTARC1, MTCH1, MYCBP2, NARS2, NAT14, NDFIP2, NDUFAF1, NDUFAF2, NDUFB9, NEK9, NEU1, NGDN, NGLY1, NHERF1, NIN, NINL, NLRX1, NOL10, NPC2, NPTX1, NSD2, NUP210, NUP214, NUP54, NUP58, NUP62, NUP88, NUP98, NUTF2, OS9, PABPC1, PABPC4, PCNT, PCSK6, PDE4DIP, PDZD11, PIGO, PIGS, PITRM1, PKP2, PLAT, PLD3, PLEKHA5, PLEKHF2, PLOD2, PMPCA, PMPCB, POFUT1, POGLUT2, POGLUT3, POLA1, POLA2, POR, PPIL3, PPT1, PRIM1, PRKACA, PRKAR2A, PRKAR2B, PRRC2B, PSMD8, PTBP2, PTGES2, PUSL1, PVR, QSOX2, RAB10, RAB14, RAB18, RAB1A, RAB2A, RAB5C, RAB7A, RAB8A, RAE1, RALA, RAP1GDS1, RBM28, RBM41, RBX1, RDX, REEP5, REEP6, RETREG3, RHOA, RIPK1, RNF41, RPL36, RRP9, RTN4, SAAL1, SBNO1, SCAP, SCARB1, SCCPDH, SDF2, SELENOS, SEPSECS, SIGMAR1, SIL1, SIRT5, SLC25A21, SLC27A2, SLC30A6, SLC30A7, SLC30A9, SLC44A2, SLU7, SMOC1, SNIP1, SPART, SRP19, SRP54, SRP72, STC2, STOM, STOML2, SUN2, TAPT1, TARS2, TBCA, TBK1, TBKBP1, TCF12, THTPA, TIMM10, TIMM10B, TIMM29, TIMM8B, TIMM9, TLE1, TLE3, TLE5, TM2D3, TMED5, TMEM39B, TMEM97, TMPRSS2, TOMM70, TOR1A, TOR1AIP1, TRIM59, TRMT1, TSLIG3A, TUBGCP2, TUBGCP3, TYSND1, UBAP2, UBAP2L, UGGT2, UPF1, USP13, USP54, VPS39, WASHC4, WFS1, YIF1A, ZC3H18, ZC3H7A, ZDHHC5, ZNF318, ZNF503, ZYG11B

Column: NIHMS1746371-supplement-Dataset_4.xlsx-Supplemental_Table_4-Unnamed_2
Caption: We explored evidence of interface-specific variation by mapping gnomAD62 reported human population variants (**Supplemental Table 4**)  List of human population variants reported by gnomAD
Genes (327): AAR2, AASS, ABCC1, ACAD9, ACADM, ACE2, ACSL3, ADAM9, ADAMTS1, AGPS, AKAP8, AKAP8L, AKAP9, ALG11, ALG5, ALG8, ANO6, AP2A2, AP2M1, AP3B1, ARF6, ARL6IP6, ATE1, ATP13A3, ATP1B1, ATP5MG, ATP6AP1, ATP6V1A, BAG5, BCKDK, BCS1L, BRD2, BRD4, BZW2, C1orf50, CCDC86, CDK5RAP2, CENPF, CEP112, CEP135, CEP250, CEP350, CEP43, CEP68, CHMP2A, CHPF, CHPF2, CIT, CLCC1, CLIP4, CNTRL, COL6A1, COLGALT1, COMT, COQ8B, CRTC3, CSDE1, CSNK2A2, CSNK2B, CUL2, CWC27, CYB5B, CYB5R3, DCAF7, DCAKD, DCTPP1, DDX10, DDX21, DNAJC11, DNAJC19, DNMT1, DPH5, DPY19L1, ECSIT, EDEM3, EIF4E2, EIF4H, ELOB, ELOC, EMC1, ERC1, ERGIC1, ERLEC1, ERMP1, ERO1B, ERP44, ETFA, EXOSC2, EXOSC3, EXOSC5, EXOSC8, F2RL1, FAM162A, FAM8A1, FAR2, FASTKD5, FBLN5, FBN1, FBN2, FBXL12, FKBP10, FKBP15, FKBP7, FOXRED2, FYCO1, G3BP1, G3BP2, GCC1, GCC2, GDF15, GFER, GGCX, GGH, GHITM, GIGYF2, GLA, GNB1, GNG5, GOLGA2, GOLGA3, GOLGA7, GOLGB1, GORASP1, GPAA1, GPX1, GRIPAP1, GRPEL1, GTF2F2, HDAC2, HEATR3, HECTD1, HMOX1, HOOK1, HS2ST1, HS6ST2, HSBP1, HYOU1, IDE, IL17RA, IMPDH2, INHBE, INTS4, ITGB1, JAKMIP1, LARP1, LARP4B, LARP7, LMAN2, LOX, MAP7D1, MARK1, MARK2, MARK3, MAT2B, MDN1, MEPCE, MFGE8, MIB1, MIPOL1, MOGS, MOV10, MPHOSPH10, MRPS2, MRPS25, MRPS27, MRPS5, MTARC1, MTCH1, MYCBP2, NARS2, NAT14, NDFIP2, NDUFAF1, NDUFAF2, NDUFB9, NEK9, NEU1, NGDN, NGLY1, NHERF1, NIN, NINL, NLRX1, NOL10, NPC2, NPTX1, NSD2, NUP210, NUP214, NUP54, NUP58, NUP62, NUP88, NUP98, NUTF2, OS9, PABPC1, PABPC4, PCNT, PCSK6, PDE4DIP, PDZD11, PIGO, PIGS, PITRM1, PKP2, PLAT, PLD3, PLEKHA5, PLEKHF2, PLOD2, PMPCA, PMPCB, POFUT1, POGLUT2, POGLUT3, POLA1, POLA2, POR, PPIL3, PPT1, PRIM1, PRKACA, PRKAR2A, PRKAR2B, PSMD8, PTBP2, PTGES2, PUSL1, PVR, QSOX2, RAB10, RAB14, RAB18, RAB1A, RAB2A, RAB5C, RAB7A, RAB8A, RAE1, RALA, RAP1GDS1, RBM28, RBM41, RBX1, RDX, REEP5, REEP6, RETREG3, RHOA, RIPK1, RNF41, RPL36, RRP9, RTN4, SAAL1, SBNO1, SCAP, SCARB1, SCCPDH, SDF2, SELENOS, SEPSECS, SIGMAR1, SIL1, SIRT5, SLC25A21, SLC27A2, SLC30A6, SLC30A7, SLC30A9, SLC44A2, SLU7, SMOC1, SNIP1, SPART, SRP19, SRP54, SRP72, STC2, STOM, STOML2, SUN2, TAPT1, TARS2, TBCA, TBK1, TBKBP1, TCF12, THTPA, TIMM10, TIMM29, TIMM8B, TIMM9, TLE1, TLE3, TLE5, TM2D3, TMED5, TMEM39B, TMEM97, TMPRSS2, TOMM70, TOR1A, TOR1AIP1, TRIM59, TRMT1, TSLIG3A, TUBGCP2, TUBGCP3, TYSND1, UBAP2, UBAP2L, UGGT2, UPF1, USP13, USP54, VPS39, WASHC4, WFS1, YIF1A, ZC3H18, ZC3H7A, ZDHHC5, ZNF318, ZNF503, ZYG11B

Column: NIHMS1746371-supplement-Dataset_9.xlsx-Supplemental_Table_9-Unnamed_2
Caption: predicted impact of all 2,023 population variants along SARS-CoV-2 interaction interfaces is provided in **Supplemental Table 9**  Predicted ΔΔG impact of all human population variants at the interface.Reported p-values indicate whether the predicted impact of each mutation was significantly non-zero by two-sized z-test for ΔΔG estimates from independent 10 trials. Provided z-scores report normalize the ΔΔG estimated for each mutation relative to the rest of the mutations (either to the same amino acid, or all mutations) from the same interaction interface. No correction for multiple hypothesis testing was applied
Genes (135): ADAMTS1, AGPS, AP2A2, AP2M1, AP3B1, ARF6, ARL6IP6, BAG5, BCKDK, BRD2, BRD4, CEP112, CEP350, CEP43, CHMP2A, CISD3, CLIP4, COMT, CRTC3, CSDE1, CSNK2A2, CWC27, CYB5B, CYB5R3, DCAKD, DCTPP1, DDX10, DDX21, DNAJC19, DNMT1, DPH5, ERC1, ERO1B, ERP44, EXOSC2, EXOSC3, EXOSC5, EXOSC8, FAM162A, FOXRED2, G3BP1, G3BP2, GDF15, GFER, GGH, GLA, GNB1, GNG5, GOLGA3, GOLGA7, GORASP1, GPX1, GRIPAP1, GRPEL1, HDAC2, HECTD1, HMOX1, HOOK1, HS2ST1, HSBP1, HYOU1, IL17RA, IMPDH2, LARP1, LARP7, MARK1, MARK2, MARK3, MEPCE, MRPS27, NAT14, NDUFAF2, NEU1, NHERF1, NIN, NOL10, NPC2, NPTX1, NUTF2, OS9, PABPC1, PDE4DIP, PDZD11, PKP2, PLEKHA5, PLEKHF2, POFUT1, POGLUT2, PPIL3, PRIM1, PRKACA, PRRC2B, PTBP2, PTGES2, PUSL1, PVR, QSOX2, RAB10, RAB14, RAB18, RAB1A, RAB2A, RAB5C, RAB7A, RAB8A, RALA, RBM41, RHOA, RIPK1, RNF41, RPL36, RRP9, SDF2, SELENOS, SEPSECS, SIRT5, SLC44A2, SLU7, SNIP1, SRP19, SRP54, SUN2, TLE1, TLE3, TLE5, TM2D3, TOMM70, TOR1A, UBAP2L, UGGT2, UPF1, USP13, USP54, ZC3H18, ZC3H7A

Column: NIHMS1746371-supplement-Dataset_10.xlsx-Supplemental_Table_10-Supplemental_Table_10_List_of_all_predicted_drug-target_binding_sites
Caption: for 30 out of 76 candidate drug-target pairs that have available human receptor structures **Supplemental Table 10**  List of all predicted drug-target binding sites.Reported p-values are derived from two-sided test using the z-statistic derived from the reported log2(odds ratio). No correction for multiple hypothesis testing was applied
Genes (18): ATP6AP1, COMT, CSNK2A2, EIF4E2, EIF4H, GLA, HDAC2, IMPDH2, MARK2, MARK3, NDUFAF2, NDUFB9, NUP88, PRKACA, RAE1, RIPK1, SIGMAR1, TMEM97

Column: NIHMS1746371-supplement-Dataset_8.xlsx-Supplemental_Table_8-Unnamed_2
Caption: SARS-CoV-2 was biased towards a decreased binding energy (i.e. more stable interaction) (Fig 4.a; **Supplemental Table 8**)  Predicted ΔΔG between SARS-CoV-1 and SARS-CoV-2 versions of all docked interactions.Reported p-values indicate whether the predicted impact on each interaction was significantly non-zero by two-sized z-test for ΔΔG estimates from independent 50 trials. Provided z-scores report normalize the ΔΔG estimated for each interaction relative to all 83 interactions considered. No correction for multiple hypothesis testing was applied
Genes (83): AP2A2, AP2M1, ARF6, ARL6IP6, BAG5, BCKDK, CEP112, CEP350, CEP43, CHMP2A, CLIP4, CRTC3, CSDE1, CSNK2A2, DCTPP1, DDX10, DDX21, DPH5, ERC1, EXOSC2, EXOSC3, EXOSC5, EXOSC8, G3BP1, G3BP2, GFER, GLA, GOLGA3, GOLGA7, GORASP1, GPX1, GRIPAP1, GRPEL1, HDAC2, HECTD1, HMOX1, HOOK1, HSBP1, IMPDH2, LARP1, LARP7, MARK1, MARK2, MARK3, MEPCE, MRPS25, MRPS27, NHERF1, NIN, NOL10, NUTF2, PABPC1, PDE4DIP, PDZD11, PKP2, PLEKHA5, PPIL3, PRIM1, PRIM2, PRKACA, PRRC2B, PTBP2, RBM41, RIPK1, RNF41, RPL36, RRP9, SEPSECS, SIRT5, SLU7, SNIP1, SRP19, SRP54, SUN2, TLE1, TLE3, TLE5, TOMM70, UBAP2L, UPF1, USP13, USP54, ZC3H7A

Column: NIHMS1746371-supplement-Dataset_2.xlsx-Supplemental_Table_2-Unnamed_2
Caption: annotations from our ECLAIR and docking predictions are available in Supplemental Table 1 and **Supplemental Table 2**  List of guided docking annotated interface residues
Genes (138): ADAMTS1, AGPS, AP2A2, AP2M1, AP3B1, ARF6, ARL6IP6, BAG5, BCKDK, BRD2, BRD4, CEP112, CEP350, CEP43, CHMP2A, CISD3, CLIP4, COMT, CRTC3, CSDE1, CSNK2A2, CWC27, CYB5B, CYB5R3, DCAKD, DCTPP1, DDX10, DDX21, DNAJC19, DNMT1, DPH5, ERC1, ERO1B, ERP44, EXOSC2, EXOSC3, EXOSC5, EXOSC8, FAM162A, FOXRED2, G3BP1, G3BP2, GDF15, GFER, GGH, GLA, GNB1, GNG5, GOLGA3, GOLGA7, GORASP1, GPX1, GRIPAP1, GRPEL1, HDAC2, HECTD1, HMOX1, HOOK1, HS2ST1, HSBP1, HYOU1, IL17RA, IMPDH2, LARP1, LARP7, MARK1, MARK2, MARK3, MEPCE, MRPS25, MRPS27, NAT14, NDUFAF2, NEU1, NHERF1, NIN, NOL10, NPC2, NPTX1, NUTF2, OS9, PABPC1, PDE4DIP, PDZD11, PKP2, PLEKHA5, PLEKHF2, POFUT1, POGLUT2, PPIL3, PRIM1, PRIM2, PRKACA, PRRC2B, PTBP2, PTGES2, PUSL1, PVR, QSOX2, RAB10, RAB14, RAB18, RAB1A, RAB2A, RAB5C, RAB7A, RAB8A, RALA, RBM41, RHOA, RIPK1, RNF41, RPL36, RRP9, SDF2, SELENOS, SEPSECS, SIRT5, SLC44A2, SLU7, SNIP1, SRP19, SRP54, SUN2, TLE1, TLE3, TLE5, TM2D3, TOMM70, TOR1A, TOR1AIP1, UBAP2L, UGGT2, UPF1, USP13, USP54, ZC3H18, ZC3H7A
